Paper: PMC12622403
Source: Rummagene, which extracts columns of genes from supplementary tables. Genes are given as human symbols even where the study used another organism, and not in the table's order.

Column: ADVS-12-e10888-s002.xlsx-Table_S9-Table_S9_Curated_gene_signatures_used_to_scRNA-seq
Genes (123): ABCA2, ABCB1, ADGRG1, ADGRG5, ADRB2, AGPAT4, AXIN1, BHLHE40, BIN2, C1orf21, C1orf56, CCR7, CD2, CD226, CD27, CD28, CD300A, CD44, CD52, CD55, CD74, CLIC3, CNN2, COTL1, CTSW, CX3CR1, DDIT4, DNAJB1, DSTN, DUSP1, DUSP4, EEIG1, EFHD2, EML4, FCGR3A, FCRL6, FGFBP2, FGR, FKBP11, FLNA, GLUL, GNLY, GPR183, GSAP, GSTP1, GTF3C1, GZMB, GZMH, GZMK, HLA-DQB1, HLA-DQB2, HLA-DRA, HLA-DRB1, HLA-DRB5, HNRNPLL, HOPX, ICOS, IFITM2, IL18RAP, ITGAM, ITGB2, ITM2A, ITM2C, JUNB, KLRB1, KLRC1, KLRC2, KLRC3, KLRC4, KLRD1, KLRF1, KLRG1, KLRK1, LGALS1, LILRB1, MAF, MTSS1, MYO1F, NCR3, NKG7, OSBPL5, PDCD1, PDE4B, PDE4DIP, PLAC8, PLEK, PLP2, PRF1, PRMT2, PRSS23, PXN, RAB29, RAP1B, RAP1GAP2, RASGRP2, RCAN3, RGCC, RGS1, RHOH, RNF19A, S100A4, S1PR1, S1PR5, SH3BP5, SIRPG, SPON2, TARP, TBX21, TGFBR3, TPST2, TRAT1, TSPAN32, TTC16, TTC38, TTN, TYROBP, UCP2, USP36, VCL, YWHAQ, ZEB2, ZNF331, ZNF683

Column: ADVS-12-e10888-s002.xlsx-Table_S9-Unnamed_1
Genes (86): ADGRG1, ADRB2, C12orf75, C1orf21, CCL4L1, CCL4L2, CCR5, CD27, CD28, CD52, CD74, CLDND1, CLIC3, COTL1, CTSW, CX3CR1, CXCR6, DNAJB1, DSTN, DUSP1, DUSP4, EEIG1, EFHD2, EML4, ERLIN2, FCGR3A, FCRL6, FGFBP2, FOS, FOSB, GALM, GLUL, GNLY, GPR183, GSTP1, GTF3C1, GZMB, GZMH, GZMK, HLA-DQB1, HLA-DRA, HLA-DRB5, HNRNPLL, HOPX, HSPA1A, HSPA1B, HSPH1, ICOS, IFITM2, INPP4B, ITM2A, ITM2C, JUN, KLRC1, KLRC2, KLRC3, KLRD1, LGALS1, NKG7, NME2, PCLAF, PDE4DIP, PLAC8, PLEK, PPP1R15B, PPP1R2, PRF1, PXN, RGS1, RNF19A, RPS4Y1, S100A4, S1PR5, SH2D1A, SIRPG, SPON2, TARP, TCAF2, TNFRSF9, TNFSF8, TOX, TPST2, TRAT1, WNK1, ZNF217, ZNF683

Column: ADVS-12-e10888-s002.xlsx-Table_S9-Unnamed_2
Genes (126): ACP5, ADGRG1, AFAP1L2, AKAP5, ANXA5, APOBEC3C, APOBEC3G, ATP6V1C2, BATF, BST2, CCL3, CCL4, CCL4L1, CCND2, CCR1, CD27, CD2BP2, CD38, CD63, CD7, CD82, CDK2AP2, CHST12, CKS2, COTL1, COX5A, CREM, CSF1, CTLA4, CTSD, CTSW, CXCL13, CXCR6, DDIT4, DNPH1, DUSP4, DYNLL1, ENTPD1, FABP5, FASLG, FKBP1A, FUT8, GALM, GPR25, GSTO1, GZMB, GZMH, HAVCR2, HLA-DMA, HLA-DQA1, HLA-DQB1, HLA-DRA, HLA-DRB1, HLA-DRB5, HMGN1, HMGN3, ICOS, ID3, IDH2, IFI27L2, IFI35, IFI6, IFNG, IGFLR1, IL2RB, ISG15, ITGAE, ITM2A, KRT81, KRT86, LAG3, LAYN, LYST, MS4A6A, MTHFD1, MTHFD2, MYO1E, MYO7A, NAB1, NDFIP2, PARK7, PDCD1, PDIA6, PHLDA1, PKM, PRDM1, PRDX3, PRDX5, PRF1, PRKAR1A, PSMB3, PSMC3, PSMD4, PSMD8, PTTG1, RAB27A, RALGDS, RANBP1, RBPJ, RGS1, RGS2, SAMSN1, SARDH, SIRPG, SIT1, SNAP47, SNRPB, SNX9, STAT3, STMN1, SYNGR2, TIGIT, TNFRSF18, TNFRSF1B, TNFRSF9, TNFSF4, TNIP3, TOX, TPI1, TRAFD1, UBE2F, UBE2L6, VAPA, VCAM1, WARS1, YARS1

Column: ADVS-12-e10888-s002.xlsx-Table_S9-Unnamed_3
Genes (14): ICAM2, ICAM3, ITGA1, ITGA4, ITGAE, ITGAL, ITGAM, ITGB1, ITGB2, ITGB7, S1PR1, SELL, SELPLG, VCAM1

Column: ADVS-12-e10888-s002.xlsx-Table_S9-Unnamed_4
Genes (158): A1BG, ABHD15, ADAM12, ADAMTS17, ADRB1, ARHGAP18, ASB2, ASIC1, ATP8B4, B3GALT2, BMF, C17orf107, C2CD4A, CA10, CA2, CALY, CCL20, CCL4L2, CCNH, CCR1, CCR5, CCR6, CD101, CD69, CD9, CDH20, CDHR1, CDKN1A, CH25H, CLEC12B, COL5A1, COLGALT2, CPNE7, CRACR2B, CRIM1, CRTAM, CSF1, CSF2, CXCL13, CXCR6, DAB2IP, DAPK2, DBH, DKK3, DSE, DUSP4, DUSP5, DUSP6, EEIG1, EGR2, EGR3, ELOVL6, EPHA1, ETV1, EVC2, FAS, FASLG, FBXO2, FSD1, GCHFR, GFI1, GFOD1, GINS4, GPR25, GPR34, GRAMD1B, GRAMD2B, GRB10, H1-2, H3C10, HASPIN, HSPA2, ICOS, IL10, IL17A, IL17RE, IL2, IL23R, IL2RA, IL4I1, IRF4, ITGA1, ITGAE, ITM2C, ITPKA, JAML, KCNA6, KCNK5, KCNQ3, KLRB1, LRP12, LRRN3, LTK, LZTS1, MAN1C1, MATN2, MCAM, MEGF6, MMD, MMP25, MPPED1, NAB2, NAMPT, NEDD9, NINL, NR5A2, OBSCN, P2RY14, PDCD1, PELO, PFKFB3, PIK3R6, PLD1, PPP1R2C, PTGER4, PTPN13, PTPRN2, RASGEF1B, RGPD2, RGS1, RGS7BP, RIMS3, SARDH, SCUBE1, SFMBT2, SLC4A10, SLC7A5, SMIM3, SNAP91, SNTA1, SOAT2, SORCS1, SPATS2L, SPINK2, SPNS3, SPRY1, SRGN, ST8SIA1, SYNGR3, THBS1, TLE1, TMEM200A, TMIGD2, TNFSF4, TOX2, TP53INP1, TRPM2, TSPAN5, TTYH3, TUBA1A, USP43, VAV2, VSTM5, YPEL5, ZBTB32, ZFP36, ZNF331, ZNF469

Column: ADVS-12-e10888-s002.xlsx-Table_S9-Unnamed_5
Genes (287): ACVR2B, ADAMTS1, ADAMTS10, ADAP1, ADCY6, ADD3, ADGRG1, ADGRG5, ADGRL1, ADGRV1, ADRB2, AGPAT4, AJM1, AK5, AKR1C3, ALS2CL, ANXA4, AP3M2, AQP4, ARHGEF18, ASCL2, ATL1, AXIN2, BCL7A, BDH2, BEGAIN, BEX1, BEX3, BFSP1, BIN2, BMERB1, BTBD17, C11orf21, C1orf115, C1orf21, CACNA2D2, CARMIL3, CARNS1, CCDC112, CCNE1, CD300A, CDC25B, CDT1, CELSR2, CEP78, CERCAM, CFH, CIMAP2, CLCF1, CLDN1, CMKLR1, COL6A2, CRYBG3, CTBP2, CX3CR1, CXCR2, CYB561, CYBRD1, DCHS1, DCN, DGKK, DLEC1, DMKN, DNAI2, DPEP2, DSEL, E2F2, EBF4, EFHC2, EFHD2, ENPP4, EPHA4, EPHX4, ERBB2, EXPH5, FADS2, FAM171B, FAT4, FBLN2, FCGR2C, FCGR3A, FCHO2, FCRL6, FGFBP2, FGL2, FGR, FHAD1, FLNA, FMN1, FRMPD3, FXYD7, FZD4, GASK1A, GATA6, GCNT4, GIPC3, GK5, GLB1L2, GLI3, GNAL, GNLY, GOLM1, GPA33, GPR141, HDGFL3, HIVEP3, HPCAL4, IGF1R, ITGA5, ITGAM, KANK1, KIF19, KIR2DS4, KIR3DL1, KIR3DL2, KLF2, KLF3, KRT1, KRT2, KRT72, KRT73, LAIR2, LARGE2, LCNL1, LDLRAP1, LILRB1, LOXL4, LRFN2, LRRCC1, LYAR, MAPK7, ME3, MLC1, MLLT11, MORC2, MPI, MTSS1, MYBL2, MYO1G, MYO3B, MYO6, NCALD, NEFL, NEK3, NFIB, NHSL2, NIPAL2, NKG7, NME8, NOSIP, NPDC1, NPTX1, NSG1, NUAK1, NUDT11, OLFM1, OSBPL5, PACSIN1, PALLD, PATL2, PCDH1, PCLAF, PCSK1N, PDGFRB, PDZD4, PEBP4, PELI2, PFN2, PHLDB2, PI16, PLAC8, PLEKHA1, PLEKHG3, PLXNA2, PODN, POFUT4, PPL, PPM1L, PPP1R26, PROK2, PRR29, PRSS23, PTCH1, PTGDS, PTPN12, PXN, PYROXD2, RAB27B, RAB29, RAP1GAP2, RARG, RASA3, RASGRP2, RASSF3, RCBTB2, RGMB, RHBDF2, RHOBTB3, RHOU, RIOX2, RIPOR2, ROR2, RRM2, RUVBL1, S1PR1, S1PR4, S1PR5, SAMD3, SATB2, SBK1, SELL, SELP, SEMA4C, SEMA5A, SERPINB8, SESN3, SGCD, SGSM1, SH3BGRL2, SH3BP5, SH3RF2, SLC12A7, SLC1A7, SLC22A17, SLCO3A1, SLCO4C1, SLITRK5, SORBS2, SOX13, SPARCL1, SPIN3, SPTB, SSBP3, SSX2IP, STK38, STMN3, SULT1B1, SV2C, SVIL, SYNE1, SYNE2, SYNM, TAFA1, TBC1D19, TBC1D3B, TBC1D8B, TCF7, TES, TFCP2L1, TFDP2, TFEB, TGFBR3, TJP2, TKTL1, TLE2, TMCC3, TMEM213, TMEM47, TPK1, TPST2, TRADD, TSPAN18, TSPAN32, TTC16, TTYH2, UBE2E2, UBE2F, UBXN10, ULK2, UPP1, USP45, USP46, VCL, VIPR1, WDR19, WNT7A, XPNPEP2, YAP1, ZBTB49, ZFP37, ZNF33B, ZNF365, ZNF429, ZNF541, ZNF618, ZNF711, ZWINT
